Paper: PMC3155912
Gene lists read by software from the paper's tables and supplementary files (Rummagene). Names were converted to human gene symbols, whatever the organism studied; row order is not kept.

Column: 1471-2407-11-308-S1.XLS-Sheet1-Gene
Caption: (Invitrogen, Carlsbad, CA). Resulting cDNA was renormalized using Quant-iT PicoGreen (Invitrogen) before mixing with **1**  Additional file 1Table S1. List of primers used for real-time qPCR  Click here for file
Genes (9): STEAP1, GRN, PAPLN, ABCA1, NAMPT, ZNF32, LSS, SLC25A6, PNMT

Column: 1471-2407-11-308-S12.XLS-CGH_copynumber-Copy_Number_gene_sets
Caption: gene set and expression levels consistent with being regulated by copy number (Additional File **12**)  Additional file 12Table S6. List of genes used to define the copy number aberration gene set  Click here for file
Genes (347): ZNF32, MRPL46, ARPC1A, ESRP2, H2AZ2, BCL7B, EIF4E, NPC1L1, CXCL5, GIGYF1, PLD2, ZNF235, RHD, DNAJC9, ATP7A, IGFBP3, TOMM20, UBE2H, LAMTOR3, NAE1, GNL3L, ANKIB1, MINPP1, ACP6, POLR2K, DNA2, CYP26A1, CEP55, FRG1, DSN1, IDE, ADIPOR2, AKR1C2, ZNF334, DBF4, MSRB1, FUNDC1, PF4, CD69, ZNF662, CCPG1, RNF215, ANKRD26, PHF23, XAGE3, RPP30, LTBR, ZFP3, CHCHD2, ARHGEF5, EGR2, ZNF250, NDUFB1, ANAPC1, GHITM, LZTS2, ATP5MF, COLEC11, ETAA1, ZNF286A, RCL1, MTURN, ZNF721, UHMK1, UQCRC1, SAR1A, ZIK1, FBXO36, ALDH3A2, RPLP1, RPL39, PCSK1N, AMER1, SGO1, ZZEF1, TM4SF5, TMEM11, BAG5, HNRNPH3, FARSA, PRR4, ARMCX3, CTH, AMZ2, NRIP2, SPAG7, TNFRSF1A, QRSL1, ITFG2, AQP1, ARHGEF15, SLC37A3, ZNF589, MDH2, C1QBP, ARSL, GTF2A2, CLDN15, GLIS3, RFLNB, TAX1BP1, ATN1, EIF4E3, UBLCP1, ALS2CL, MKI67, LDHB, TRIB1, MIX23, CLEC1A, DAZAP2, NUDT12, EMG1, HS2ST1, SS18L2, LRRC17, FGF6, LAG3, IPMK, WBP1L, MYCN, GUF1, BBS1, RSPO1, SFRP2, NT5C3A, NPEPPS, BRI3, CCND2, RNF32, PCBD1, HOXD3, KDELR2, PSMA2, AGGF1, ATP6V0E1, TFAP2C, CTDNEP1, PDHA1, DPY19L1, RAB5A, PNPLA4, PLOD3, PUM3, TCHH, ZC3H6, KDM7A, DNAJA1, CFI, COPS7A, MRPL44, MAFK, KIF20B, THAP9, PDLIM1, ZNF350, HNRNPC, GCC1, PMS2, BCDIN3D, NKX2-3, NCOA4, UNC93B1, LRIF1, FAM234B, MANSC1, CDC37L1, TRIM71, SLC25A40, TRANK1, ZNF33B, WIPI2, ADH5, MED19, CRYGC, ZNF669, GJD4, CHST12, PTEN, HACD1, GBP7, BTAF1, ZNF789, LMBR1, OPALIN, CWF19L1, FAM162B, COCH, GUCY1B1, DCAF11, CUTC, HOXA10, CDKN2B, SKA1, ANKRA2, GTF2H5, ZKSCAN1, ATG12, SYPL1, HYCC1, DTX3L, IFIT1, TAS2R10, CBX3, CLCA2, ARHGAP21, ARPC1B, PPRC1, CADPS2, RABGEF1, NCAPG, ZNF680, NAMPT, ZNF12, DMRT3, ATP5F1C, NAPEPLD, GJA1, ASAH2B, EAF1, TULP3, AP1M2, ZNF644, UHRF2, PHC1, CEBPD, PEX1, PROK1, NCAPG2, CRCP, TCEAL6, TGIF2, TFPI2, C1GALT1, PDIA6, RWDD4, TRA2A, FAM3C, PON3, CNTNAP3, TAS2R20, KDM6B, PON2, PPT2, ZKSCAN2, PILRA, KLRG2, BPGM, TNFAIP3, RABGGTB, MTRF1L, NECAP1, ZNF706, ODF2L, ELAC2, FCN2, MIS12, KGD4, TAS2R14, ANXA7, KISS1, ZNF518A, PLPBP, SAMD8, SDF2, AKR1E2, ING3, USF3, BTF3, HACD4, GPD1L, SLCO1B3, TSPAN33, ROMO1, VLDLR, RWDD1, CIAPIN1, ZNF786, TMEM168, PCGF6, GCLM, TMED5, MCL1, KMT2E, RCC1L, ZNF222, LRRC8B, BUD31, CLDN12, CDC7, METTL22, ZC3H8, IFNE, FRA10AC1, FLNC, METTL2B, RRM2, BLOC1S2, ZNF22, ZC3HAV1, VWC2, IFI44, TBC1D5, HINFP, ANKRD50, MTPN, CLSTN3, NDUFB6, MRPL32, GBP6, SCARF1, CLEC3B, TRPV1, CRIPT, CENPV, COA1, RHEB, GLRX, PPA1, OCLN, ZCCHC10, TBC1D25, CAPN7, ACTR3B, TYW1, RETSAT, FANCM, TAS2R19, RAB23, WDR6, RPA3, SCO1, ACRBP, ELMOD2, GIMAP1, MAP4, SMPD4, CHRNA3, ARMC10, GAL3ST2, CAPZA2, AK3, UGT2B7, RP9, SUMO1, PSIP1, NMD3

Column: 1471-2407-11-308-S12.XLS-CGH_copynumber-Unnamed_1
Genes (310): PAPLN, MYL6, CENPB, TSPAN1, YIF1A, CABP7, VPS25, ZC3H15, PKN1, TUBA1A, USF2, CENPT, CUTA, SRSF2, POFUT4, PABPN1, NUMA1, FOSL2, PNMT, DHRS13, JTB, MIEN1, ALYREF, SLC16A5, SLC35B2, DHCR7, CDK5RAP3, VCP, INCENP, SYT16, GPR3, GLO1, NRBP1, NDST1, CTDSP1, HOXB7, IRF2BPL, ANKRD40, YARS2, BLOC1S6, ERGIC2, HOXB2, EDC4, HDAC3, IL32, SNX17, SELENOT, ERBB2, WDR73, ZNF587, CLEC3B, RPL23, ESD, TAF1C, AP2M1, RAB29, H4C13, HOXB6, UROS, DGKQ, RLIM, MAF1, ENY2, CAPRIN2, GSS, TMEM54, NUTF2, H2AC8, RPL19, RALB, HNRNPL, HSBP1, RPL6, ARL2, SPOP, NAA40, RAB5IF, BRD2, ECHS1, CLTA, CCNL1, HSPA9, DDX5, HNRNPUL2, TALDO1, SYT17, DVL1, FKBP8, ESYT1, TTC9B, PPIB, CREB3, SLC25A6, VPS29, IGFBP6, HERPUD1, MSL1, SLIRP, HLA-F, FAM234A, TPP1, YTHDF3, UXT, NXNL1, CES2, NCBP3, BCAP31, TSPYL1, FGD4, KIAA1191, GTF2A1, PDZK1IP1, ENO1, RPS26, ECI1, H2AC20, RPL11, DUSP6, BHLHE41, CDC25B, CSNK2B, UBAP2, PSME3, MRPS27, AKAP8L, ROGDI, GET1, RPL10, CERS2, RPS13, AZIN1, NRAS, H4C8, TIGD3, NGF, ARPC3, CNPY2, LRRC15, CHKB, P4HB, NUMB, SMAD5, GBA2, DNM1L, RABAC1, KIF23, RNF146, FXYD5, LENG8, ADNP, NDUFS3, PTMA, MORF4L1, JUND, TGFBR1, HOXA13, SYNCRIP, SLC25A3, ZNF577, NTN3, GPBP1L1, SNRPA, DDOST, PLXNB2, BIRC2, IVNS1ABP, YWHAH, RESF1, SRRM2, RPL29, FAM50A, WBP1, CIZ1, ATP6AP1, PWP1, GPX1, MUS81, HSPB2, NFKBIA, RBBP6, RPL12, TLN1, TESK1, RARS1, IPO8, CHMP5, ARL2BP, BBLN, UTP18, BRK1, STARD3, CALR, DUSP23, PKP2, CNOT12, CEP78, SPCS1, BSCL2, H3C2, COASY, HNRNPF, L1CAM, AGRN, MRPS34, CALM1, FKBP2, POLR2H, DUSP1, TRAF4, BTG1, SERINC2, GFUS, ERAL1, MARCKS, HNRNPU, SSBP1, KAT5, C19orf53, SLC3A2, EIF6, KHSRP, DCAF12, HYOU1, CTSL, PGAP3, MIER1, CKS2, ARL6IP1, KCTD2, CNIH4, CRIP2, SIX4, COPS6, PRXL2A, PNMA1, RHBDD2, RASSF7, CEBPA, DBN1, PPP4C, ARF1, RSRP1, ILF2, OTUD5, UBA1, CDK2AP1, CAP1, ADM, VEGFA, PSMA5, MAT2B, MAGEF1, DHFR, SYAP1, MAPK3, WBP2, PSMD2, RALY, GRN, DYNC2I2, PSMB4, TSPAN31, ODC1, GRIN3B, FAU, LTAP1, TMEM43, BECN1, BCL2L1, VEZF1, SNRPB, RELA, DYRK2, TUG1, FIBP, NDUFS8, ZBTB1, PARK7, GATAD2B, CARD19, NHERF1, MRPL14, KHDRBS1, HOXB5, RBM3, UBE2Z, EIF3I, RPL27, NXF1, DNAJC21, SMARCA5, EWSR1, NONO, PANK2, RPS29, CCDC47, RNF5, DYNC1LI2, TM6SF2, PTGES2, DPF2, LOX, EFNA1, TAF10, ESPN, PAGR1, RAB11A, FBXO7, ATP5F1E, SLC16A1
